Source: Rummagene, which extracts columns of genes from supplementary tables. Genes are given as human symbols even where the study used another organism, and not in the table's order.

Genes (45): AKIRIN1 BCAP29 BLCAP BRD9 CANX CCNB1 CD55 CELF1 CHST15 CYBRD1 CYFIP1 DDX3X DMD DNAJC6 FAR1 GNAI3 HADHA HBB HES7 HNRNPD HNRNPM IRX3 KCMF1 KLF6 MAFK MARK3 MIB1 MRPL30 MRPS14 MYC NCS1 NQO2 NUCKS1 NUFIP2 OMA1 PRP4K PSIP1 PTCH2 RAB13 RACK1 RIGI SETD9 TMA7 TMEM267 ZBED11
Column: main.pdf-2-AGFG1; mmc2.pdf-2-AGFG1
Caption: Document S1. Article plus Supplemental Information

Genes (77): AGFG1 AKIRIN1 BCAP29 BLCAP BRD9 CANX CCNB1 CD55 CELF1 CHST15 CYBRD1 CYFIP1 DDX3X DMD DNAJC6 FAR1 GNAI3 HADHA HBB HES7 HNRNPD HNRNPM IRX3 KCMF1 KLF6 MAFK MAP3K20 MARK3 MIB1 MRPL30 MRPS14 MYC NCS1 NQO2 NUCKS1 NUFIP2 OMA1 PRP4K PSIP1 PTCH2 RAB13 RACK1 RAPH1 RBM27 RIGI RNASEH1 RNF166 RPL13A RPL37A RRP15 SAC3D1 SAP18 SCAF8 SCLT1 SETD9 SIK1 TEAD1 TFAP2A THOC2 TMA7 TMEM267 TNRC6A TROAP TUBA1B TXLNG TXNRD1 WDR13 WDR36 WNK1 YWHAZ ZBED11 ZBTB9 ZDHHC7 ZNF215 ZNF616 ZNF714 ZNF740
Column: main.nxml--Gene_Symbol
Caption: 3′ UTR regions, but not in exons or introns (graphs, Figure 1D). Seventy-eight genes (**Table 1**)  List of CLIP-Seq-Positive CoTC Candidate GenesAGFG1AKIRIN1BCAP29BLCAPBRD9C5orf28C5orf35CANXCCDC72CCNB1CD55CELF1CHST15CYBRD1CYFIP1DDX3XDDX58DMDDNAJC6FAM200BFAR1GNAI3GNB2L1HADHAHBBHES7HN1LHNRNPDHNRNPMIRX3KCMF1KLF6MAFKMARK3MIB1MRPL30MRPS14MYCNCS1NQO2NUCKS1NUFIP2OMA1PRPF4BPSIP1PTCH2RAB13RAPH1RBM27RNASEH1RNF166RPL13ARPL37ARRP15SAC3D1SAP18SCAF8SCLT1SIK1TEAD1TFAP2ATHOC2TNRC6ATROAPTUBA1BTXLNGTXNRD1WDR13WDR36WNK1YWHAZZAKZBTB9ZDHHC7ZNF215ZNF616ZNF714ZNF740

Paper: PMC3644702
